Paper: PMC6077985
Gene lists read by software from the paper's tables and supplementary files (Rummagene). Names were converted to human gene symbols, whatever the organism studied; row order is not kept.

Column: NIHMS960520-supplement-Supp_Tables.docx-0-Antigen
Caption: and then mounted on glass slides for imaging. Primary antibodies used are listed in **Supplementary Table 1**
Genes (9): OTX2, FOXA2, EOMES, PITX2, SOX17, SNAI1, SOX2, NANOG, CDX2

Column: NIHMS960520-supplement-Supp_Tables.docx-1-Gene_Symbol
Caption: and then mounted on glass slides for imaging. Primary antibodies used are listed in **Supplementary Table 1**
Genes (7): NODAL, LEFTY2, LEFTY1, BMP4, CER1, WNT3, DKK1
